Paper: PMC9157009 (part 1 of 2)
Source: Rummagene, which extracts columns of genes from supplementary tables. Genes are given as human symbols even where the study used another organism, and not in the table's order.

Column: mmc2.xlsx-all_hits-All_hits
Caption: Table S2 Identifying overlap in published screens
Genes (1019): SYT12, C2CD5, ZNF132, KIF15, SLC8A3, RAI14, AGRN, P3H3, CHD4, BSN, BOLA3, TMEM8B, BLOC1S3, NPHP4, KIAA1549L, WNK3, DDAH1, INPP5B, WNT4, OR9H1, NXNL1, SLPI, FGR, C19orf53, KCNJ3, PDGFRB, MMP15, MCMBP, GALNT7, GRIK1, ITGA7, SLC25A38, DIO3, AASS, DDX11, GPHB5, SENP6, ZDHHC17, ZNF57, B3GALT5, PCDH17, PFKP, RNF19A, PDLIM2, SLC13A3, NTPCR, TKFC, NFE2L1, CTR9, GCKR, CLCNKA, SLC33A1, PRMT2, B4GALNT2, MAGOH, GRIN1, REEP2, GJA8, RNF146, DYRK3, SLC7A1, IRGC, G6PC3, SSH2, MTMR3, SLC27A4, SNRPD2, SLC25A34, SLC6A17, LHB, ZDHHC1, ZER1, PTK6, MECOM, ARRB1, GPRC5A, WNT5B, H2BC9, USP3, WDR31, PAWR, RHOBTB3, MAPKAPK3, GLIS1, KDM8, DUSP29, SENP2, CAMK2B, CREBBP, CTBP2, PKD1, DUSP2, CDH5, NINJ2, DZANK1, CHRNA5, CES3, ZNF582, UBXN4, FIGNL1, ABCF2, USP5, ARID2, AMFR, STK17A, PRMT5, CASP8AP2, SOD1, NHERF1, COX5B, ZNF248, BTF3, MCC, USP6, PNPT1, KSR1, PTGS2, TP53, MAGEC3, TXNRD1, DERL3, SYT1, GPER1, TRAF4, CIAO2A, MYDGF, PXMP2, GCSAML, AMER1, SLAMF9, MED23, CLEC4G, IL18, DIO2, WNT9B, OLIG1, C11orf68, HUWE1, ARID3A, ARID5A, EPPK1, MAP3K8, USP36, EIF2AK3, USP54, ZNF142, VPS37D, RGS2, YBX1, FIS1, CRBN, CPLANE2, SCYL1, DUSP6, NAV1, ETV6, RPGRIP1, SEL1L, SENP7, FCAMR, BAIAP2, MROH7, PPIF, SIRPG, PIF1, KRT38, SLC47A2, OGFR, WDR36, SF3B3, JMJD1C, CSF3, KCNH3, ZNF382, WDR83OS, NAGK, TRIM16, YBX2, HTATSF1, SLC29A4, WFIKKN1, MBNL1, PA2G4, PFAS, POLH, CDK18, HLA-F, ZNF211, KRT4, JMJD4, ZNF319, CKMT1A, EFNA3, KDM4A, CHMP2A, SRC, DHX33, IFT56, SLC25A31, TMEM41B, H2AC18, GTF2F1, FLOT1, H2AP, PAXIP1, USP37, FFAR4, DNAH1, TACR2, PDE8A, KMT2A, SCN4A, RANBP2, AKNA, BICRA, KDM5B, HNRNPA1, TRAK2, PCDH12, POU1F1, ACO2, CLDN14, DNTT, PTPRF, APEX2, SF3A1, PTGER3, DPP9, GNRHR, PCBP1, BRCA2, USP4, CLDN2, AATF, AMER3, CNOT3, UTF1, MOCS3, MIPOL1, ARMC6, RUFY3, KLF11, CCL23, KIF1B, FLG, HR, USP44, ZNF263, KDM5D, SMYD5, HBA1, PPP2CA, ZNF385A, TTC7A, FAM186B, PRSS8, CD207, PRPF6, RAB10, USP24, FCRLB, FGF4, USP40, IQUB, CTSE, LRBA, SLC71A1, HERC2, SENP5, ZMAT5, SIAH2, DSTYK, ACSM5, PIAS3, KIAA1328, RAB2A, PFKM, CDC42EP2, SUMO4, UBE2I, PSG9, CTBP1, SIRPB1, USHBP1, ENSA, SENP3, LACTB2, ATRIP, USP25, PYGO1, KLK9, PYGO2, TARS1, GJA9, AQP4, HCN1, FBXO3, PORCN, TNFSF4, GIMAP1, BSCL2, BLNK, KDM5C, SLC45A4, ACAD8, CUL3, HSPA12B, MTRR, GPX7, PLEKHA8, EIF2AK2, PDE2A, PFDN5, MTMR14, CCDC69, FGF8, OXER1, KCTD5, KDM7A, ATP13A4, DPP4, HPGD, EPHA5, ENC1, HCST, BPNT2, UMPS, SYNE1, PIAS4, RNF139, CDH16, DGAT1, ERCC6, CES1, GKAP1, TPSAB1, LEF1, USP2, COMMD6, MACROH2A2, PLCB2, JSRP1, PLIN3, UCHL5, USP45, LIMS2, AXIN2, CNOT7, FAM110B, PHOX2B, TUBB3, HACD4, NEK1, RPS28, SLC2A1, SLC5A6, PRPF19, METTL16, ZNF543, PSMA6, PSMA4, GLI1, PSMD2, UBA5, TAGLN, LRP2, GSE1, JARID2, DBH, B4GALT4, RPS16, SUMO3, SLC22A9, ST3GAL3, HGSNAT, RENBP, H2BC14, CUEDC2, SEMA6B, MAP2K3, ACVR2A, EDN3, TSFM, PHKA2, HIC1, PCSK2, MANSC1, BDP1, CD151, TPST2, CSAG2, TNS3, TP53INP2, SETMAR, CD2BP2, GPBAR1, CDC26, TM9SF3, MASP2, CAPZA3, AGRP, NUP214, RPGRIP1L, RAPGEF2, SMR3B, GRIP2, SCTR, USPL1, SORT1, STK10, CIMIP5, TMEM39A, CSF1, DLG5, NQO2, ARID1A, ADIPOR1, PEAK3, ATF4, TRIM74, STX1A, SENP8, HSP90AA1, CXCL12, ITGA11, RASA2, ZNF479, BAIAP2L1, USP42, KDM3A, BAZ1A, PIAS1, NKAPD1, TESMIN, IFNK, ABCA7, RANBP3, MOCS1, TREM1, PAK3, COLEC12, IL10, ERBB3, ITIH5, KDM4C, RARG, RAD54L, VAMP2, CDH23, FOXO3, COPRS, NUS1, UCK2, RCOR3, PRKCI, DXO, KBTBD8, TNFRSF10D, CYP26C1, OR2G2, MYO3B, CDK17, DPP3, BLOC1S5, OAF, FBLN5, ALDH8A1, OPLAH, SRGAP3, BDNF, ACER2, KAT5, CALCB, DHTKD1, USP46, PDZRN3, CXCL2, CHRM2, PIM3, TRABD, SGCE, OR10J1, ANKRD2, ZZZ3, LDHD, RET, SLC37A2, SEMA4A, GTF2E2, GPR152, SLC9A6, EDA, NUP107, ZNFX1, LRRC26, ZNF417, ABCA6, NOVA2, ICAM1, MUC19, APPL1, ZMYM4, SQSTM1, ZNF8, PRDX5, RNF133, PURG, TK2, CEP290, NIPSNAP2, ACYP2, USP49, LRRC1, SLC39A9, C18orf54, MAML3, PRMT1, SLC47A1, NFKBIA, SRI, NUCB2, AKAP5, NCBP1, PRPF18, MRC1, NFE2L2, PLEKHG4, ECE2, SAE1, PRSS23, ILRUN, NIPSNAP1, GUK1, P2RY11, ANKRD52, NCKIPSD, RNF213, HHATL, NMU, C20orf141, SLC28A1, FAM9B, TAF1A, IAPP, YTHDF1, USP12, MCM3, SF3A3, FBLIM1, SLC2A3, ALKBH5, PRMT3, PTPRM, FBXO11, SH3GL3, RING1, LRP6, WNT11, GRM5, USP29, CHRNB1, ATP8B2, PROK2, SYT7, A4GNT, FIBP, KCTD9, APOL1, BMX, FLT4, PCGF3, UGT3A1, SACK1C, PEX5, FGF21, HEPH, SLC4A11, SEMA4C, TMEM158, SKIC8, CRKL, KCTD2, SLC26A11, FZD4, USP21, LATS1, FOXE3, SDHAF2, GPR157, LARS2, PIM1, ZNF197, TESPA1, MLLT1, F5, MMP9, NACA, NTF4, LOX, EPO, CARM1, RPS6KB1, PROCR, SPO11, AKAP8L, KLK14, PGPEP1, MATK, GPR153, GLP2R, ATM, NEO1, INO80, RHOD, TSPAN31, TIMP3, ACACB, RBBP4, PPP1R3E, APC, MED21, BANK1, ZNRF3, CLDN9, ST8SIA1, PHB2, ZNF213, CACNG1, SNRPD3, HIGD1A, PRDM15, ZNF589, PDE7B, SYN1, ARID4A, CCNH, TOMM40L, GPR55, FBXO7, MORN2, MRPL55, CXCL3, TOE1, SYN3, ZC3H4, MEGF10, TRDMT1, KANK1, CA2, IL13RA2, PLCG1, MCL1, ADGRF5, SLC22A23, GCDH, KRTAP11-1, AAK1, KLHL11, FRAT1, MAP1A, KIF26B, COPG1, HDGF, SHC1, RPL18A, RNF25, ASIC3, CYP26A1, SRPX2, ADCY6, PRPF40B, QRFP, NLK, CIBAR1, RPS8, TWF1, TAF4, PLD5, SNRNP70, GLUD1, SLC10A4, KLRD1, PCK2, ESRRA, EIF4A2, GPR68, PRMT6, MEX3D, KDM4B, MMP19, ZFAND3, WIF1, USP7, CLK1, C1QTNF9, ECEL1, MAP4, TCTN3, AMN1, CRYBB2, RBKS, GNAI3, GATA4, SUMO1, MMAA, PYCR1, CDC40, NUP153, TNRC6C, SLK, UBE2B, DDX27, ATAD3A, CDC14A, KRT86, PTPRH, CACNA2D4, FBXL7, KRT37, TIMM8B, TSG101, KRTAP4-4, TIGD2, FSIP1, PLXNB2, CCDC80, CCNB1, USP38, NPHP3, PGK1, NKX3-2, ARVCF, SMYD4, GRINA, AKT2, SMYD3, NPFFR1, ZNF335, NEB, CCR10, HDAC6, S100G, VCX3A, P4HA3, NPM2, CFTR, CRMP1, RTF1, WHR1, DNAAF9, SPATA13, GK2, REEP1, PKD2, USP53, MKI67, SUMO2, CXCR5, NIBAN2, ASB13, JMJD6, PLXNA1, TSPAN7, MFSD2A, QPCTL, SNRPA1, MPHOSPH9, SEC24C, SERPINA9, HNRNPC, LIN37, KDM6B, KCNK13, AKT1, PROSER1, CSNK1E, GPSM1, CYP4A11, USP26, ITK, RWDD2B, TCF7L2, HLA-B, AHNAK, ARHGEF7, ZMIZ2, ANKRD13B, BRINP3, ZBTB32, NPC1L1, MYO5B, RFX7, PRMT7, TRIM37, PPIP5K2, EPHA4, TRIM73, KCNJ15, ZFTRAF1, ALAS2, SCAND1, KLK8, SALL1, PHF2, ODAM, UHMK1, HERC4, LNPEP, SLBP, SLC2A9, MC5R, LDLR, PPEF2, SARS2, AK2, CAMKMT, KIR3DL3, SYN2, DNTTIP1, FER, CDC73, ACP6, IPO5, GTSF1, AMER2, USP34, BEND5, FBXO38, DNAH8, ZBTB48, TACSTD2, MMP13, FBXO17, RANBP10, GGTA1, KHDC1, PRRG3, ERCC3, CHPT1, ZNF689, MED12L, HHLA1, KLRC2, PPP1R12B, PRKX, EPHA3, CYLD, PCNA, IRS1, RANBP1, ARF5, TDRD6, GABBR1, LRRC15, BCL9, USP8, F2RL1, BCAP31, SMYD2, FUT6, BRD7, PIAS2, TEX13B, USP48, LCA5L, GABARAPL2, ANXA3, H3-4, USP16, PLPP4, LTBP3, CCL11, HRG, H1-4, INSIG2, TMED1, CHD6, ACADL, BCAN, CGGBP1, KEAP1, TBC1D5, ITCH, PCDHGC3, PTK7, ZNF572, RTRAF, PNPLA2, ALG6, A2M, NECTIN2, MFSD8, HNRNPCL1, MEP1A, ZNF205, USP47, SNURF, FOXP4, SCNN1D, NPHP1, KLHL12, EARS2, PCDHA8, F13A1, PLLP, NR1D2, LEO1, EIF1AD, ZNF669, ARID3B, FCRL6, USP11, PGAM1, PAX7, UBE2D3, STK35, PDK2, TRIM3, GPR84, PRMT8, ACADSB, MRGPRE, ACVR2B, NFE2L3, TBX3, DENND4B, NUP54, TMEM63A, MVD, MRC2, USP39, ADCYAP1R1, PPP2R2A, ENPEP, HLA-A, OAT, ADGRF4, RIF1, FBXO32, NCSTN, ZYX, S1PR2, GSTZ1, PNMA8B, AXIN1, RAB17, KANK2, PID1, IL27, IL23A, PHB1, HSPA6, C3AR1, TXNDC12, NINJ1, SLC9A2, M6PR, ZRSR2, INA, PAAF1, KCNQ2, SLC39A10, ZDHHC8, ARID4B, C4orf17, GPX1, SASS6, SERPINA1, RAB8B, KDM4D, SRSF11, USP27X, IGF1R, USP9X, ELK1, CLSTN3, CNTN2, CERS3, ERICH5, QTRT1, RASGEF1B, BFSP2, PAF1, SOX14, SLC7A11, LMTK3, SLC9A5, SYT8, CIDEB, SKP1, DNASE1L2, CDK11B, ATXN7, KRTAP21-2, CXCL10, USP1, KCNC4, CILK1, RANBP9, KCND3, SELENOH, HUNK, KRTAP12-3, NFATC2IP, UBD, MEPCE, PEDS1-UBE2V1, KLF6, FUBP1, GPR173, KDM3B, FAM86B1, TBL1X, ZNF468, BCL2L14, NEXMIF, ARID1B, SMYD1, KIF6

Column: mmc2.xlsx-overlaps_between_screens-Lebensohn_et_al; mmc2.xlsx-genes_from_each_screen-Lebensohn_et_al; mmc2.xlsx-Lebensohn_et_al-Gene
Caption: Table S2 Identifying overlap in published screens
Genes (69): PBRM1, USP14, ZNRF3, P3H4, RNF146, FBXW7, KCTD5, MECOM, AXIN2, HSP90B1, TFAP4, HNRNPA1, ADNP, ILF3, GTF2I, NPRL3, NSD1, OMG, SRSF1, APC, FRAT2, CSNK1A1, HOXA11, BCL9, TBX3, CREBBP, MLLT10, ZCCHC14, TRIM8, ZCCHC8, NKX2-2, DEPDC5, GPATCH8, TCF7L2, PATZ1, NEUROG2, LAMA4, HNRNPD, DIS3L2, NPRL2, ZFP36L2, DOT1L, OSTC, BRD9, ATP2C1, RAD54L2, SMARCA4, LRBA, TSC1, CNOT2, CNOT3, KMT2E, TSC2, DNAJC30, NONO, ABHD14B, SPCS1, SETDB1, HDX, HAPSTR1, PYY, LRP6, CTNNB1, WAC, TRIP12, CXXC1, SETD1B, KMT2A, FGGY

Column: mmc2.xlsx-overlaps_between_screens-Biechele_et_al; mmc2.xlsx-genes_from_each_screen-Biechele_et_al; mmc2.xlsx-Biechele_et_al-siRNA_Target
Caption: Table S2 Identifying overlap in published screens
Genes (204): PIP4K2C, ADCK5, PDK1, POLR2K, TJP3, PRKD2, MAPK6, PRKACG, PIK3C2G, ULK1, GUCY2C, PDPK1, PHKG1, TAOK3, TAOK2, ADGRA3, GRK7, TRIM24, MPP3, LATS1, CDK17, TP53RK, EIF2AK2, MYO3B, IRAK1, PFKFB3, NME1, CTNNB1, PI4K2B, NME6, PKN2, PIKFYVE, PI4K2A, RPS6KA1, NEK2, PIP4K2B, STK16, RPS6KB2, PFKFB4, CILK1, MAPK4, PDK4, CKB, MPP4, TTBK1, BRD2, MAPK15, CDC42BPB, MAGI1, ALPK3, FCSK, SGK1, ERBB4, PRKG1, BRAF, PIK3CD, ITK, PALS1, TTN, NME4, DGKD, CMPK1, LCK, EPHA2, CSNK1G3, CHEK1, STK17A, HIPK4, PXK, ROCK2, BUB1, TEK, GAK, PAK1, EPHA8, MAPK1, TKFC, GALK2, RIPK2, NTRK3, SKP1, PHKA1, NEK10, KSR2, MAST4, PRKD1, PBK, NRBP1, TRIO, CSF1R, EPHA4, TK2, SPHK2, RYK, WNK1, PAK4, ZAP70, CHKB, PCK1, MAST1, STK36, STK31, EIF2AK1, PIK3C2B, CKM, EPHB6, AKT1, CDC7, PRKACA, RET, MAP4K2, UCK1, CDC14B, DAPK3, CSNK1E, GRK4, MAP3K6, PFKM, CDC42BPA, FER, EPHA6, STKLD1, AAK1, PRKAG3, JAK3, VRK2, NAALADL1, NRBP2, WNK2, PIK3R3, TBK1, PAK6, PIP5K1C, HK3, AURKC, TSSK3, MARK3, PHKB, CDK13, HIPK1, DGKA, BLK, MASTL, AGK, STK4, DGKH, DGKI, CAMK2D, PIP5K1A, DGKB, RPS6KB1, TGFBR2, CDK11B, PFKFB1, ETNK2, BRSK2, ERN1, PRKAR1B, TAF9, WNK3, DAPK2, PRKCI, TAOK1, MAST3, TRIB2, EIF2AK4, MAP3K12, CDK6, BTK, NME1-NME2, PIM3, ULK3, NUAK1, GRK5, EVI5L, COQ8B, PFKP, MAPK14, LATS2, GRK2, WHR1, MAPK9, EPHA3, ERBB2, PDIK1L, TNK2, ROR1, AKT3, EIF2AK3, FLT4, ACVR1, TSSK6, NME8, MARVELD3, UCK2, SCYL1, PIM2, RPS6KA4, IKBKE, GRK3, ACVR1C, MARK4, DDR2, NDUFA10

Column: mmc2.xlsx-overlaps_between_screens-Madan_et_al; mmc2.xlsx-genes_from_each_screen-Madan_et_al; mmc2.xlsx-Madan_et_al-Gene_Symbol
Caption: Table S2 Identifying overlap in published screens
Genes (1040): ADIPOR1, USP4, GGTA1, ARID5A, CLEC4G, KDM4A, CHMP2A, KLK8, DDAH1, VAMP2, AMER3, SLPI, FGF4, ALG6, MVD, HACD4, OAF, PLXNB2, FAM9B, RFX7, TACR2, ARID1A, SLC9A5, CD151, HIGD1A, RIF1, MECOM, TAF1A, FRAT1, CXCR5, SRC, SUMO2, TRIM16, CCR10, EIF4A2, TNFRSF10D, KDM4D, NMU, RNF19A, SERPINA1, DDX27, MASP2, TNS3, A2M, ARID4B, SLC2A3, DUSP6, FLRT1, BAZ1A, SELENOH, USP44, ZC3H4, P2RY11, LDHD, SKIC8, ANKRD2, LCT, NPHP4, SRGAP3, MUC19, RPGRIP1L, TSG101, WNK1, NPHP1, KIF6, USP49, AHI1, SLC25A34, ATF4, REEP2, GPSM1, SMYD4, DYRK3, WNT4, GPR152, PGPEP1, DNAH1, MAPK8, CIDEB, GALNT7, SLC28A1, BEND5, ACER2, STK10, USP40, AGRP, NKAPD1, NACA, PCDH17, KIF26B, PFDN5, KLK14, RPL18A, RASA2, CSAG2, HHLA1, APOH, USP3, USP27X, CLK1, PTPRH, PRMT5, PLA2G10, WDR31, GLI1, FIBP, KSR1, CLCNKA, ABCF2, NTPCR, FUBP1, HEPH, PRDX5, CDK18, CYP26A1, ACACB, IL10, BRINP3, BCL2L14, GPR157, SLC5A6, PHB1, USP7, CDH23, EDN3, FOXO3, S1PR2, MCM3, IRGC, KRT37, ENC1, ZNF57, LEF1, SLC25A31, PRPH, SYNE1, PIAS2, PRMT8, GTF2E2, ADCYAP1R1, EPHA5, WDR36, CRBN, SLAMF9, CES3, ECE2, ICAM1, RAB8B, KIAA1549L, OR2G2, FSIP1, TIMM8B, GPBAR1, REEP1, MROH7, ZNF689, FGF21, ENPEP, PLPP4, SOX14, UHMK1, NFE2L1, ZDHHC8, IFNK, JMJD1C, GPX1, MBNL1, OR9H1, PHOX2B, GRINA, GPRC5A, SF3B3, MMP19, DGAT1, SUMO4, H2BC9, DNTTIP1, ARHGEF7, CCNH, TP53, ALAS2, PDZRN3, KDM4C, TMEM63A, WIF1, PTPN14, ATRIP, KLF6, KDM3A, PLEKHA8, RAPGEF2, PCNA, SIRPG, F13A1, SLC7A1, HBA1, ZDHHC17, CLSTN3, LMTK3, CLDN2, ZNF211, HIC1, TBL1X, SMAD5, MACROH2A2, NQO2, SCYL1, PPP1R3E, PRMT6, MED12L, KIR3DL3, TMEM41B, RAB2A, ASIC3, C4orf17, IPO5, CALCB, RHOD, MAGEC3, SYT1, MYO5B, TXNRD1, PA2G4, KDM5D, GATA4, MAP2K3, PCK2, JARID2, RTF1, SEMA6B, ZNF197, ZNF417, PYGO2, DERL3, ZNF382, JMJD6, FCAMR, TRAF4, SNRPA1, KCNJ3, TESMIN, HLA-F, G6PC3, GCKR, DZANK1, PNPLA2, KIF15, BAG6, LNPEP, COLEC12, DBH, SEPTIN6, ESRRA, CIBAR1, AKAP5, H2AP, PCDHGC3, MFSD2A, SLC7A11, PFAS, EIF2AK3, EARS2, CACNA2D4, CHD6, PCSK2, CXCL2, LEO1, CSF3, VPS9D1, NUP214, ATP13A4, USP47, F5, AMFR, SLC2A1, DLG5, GJA8, IAPP, RCOR3, SENP8, SEPTIN8, INPP5B, PID1, KDM3B, CDH6, GRIP2, USP46, RWDD2B, TOE1, SENP3, CRKL, RBBP4, PRMT1, NUS1, DPP3, ITK, KCTD5, PIAS1, ITIH5, RANBP2, FAM110B, OPLAH, ODAM, OAT, FLOT1, GTSF1, NINJ2, DENND4B, BRD7, CALML3, KRTAP4-4, RGS2, APPL1, ACVR2A, ZNF263, TSPAN7, SENP1, NTF4, CTSE, B4GALT4, SLC39A9, PDGFRB, PIAS3, JSRP1, KAT5, SMYD1, PFKM, CSF1, ZNF205, MTMR3, USP37, SLK, GRIK1, PROCR, SSH2, TAGLN, LCA5L, NUP107, CA2, ZNF589, FGR, POU1F1, CSNK2A1, SENP5, RANBP1, MEP1A, TDRD6, QTRT1, SYT8, FFAR4, ARMC6, MCL1, A4GNT, ZRSR2, RAI14, CPLANE2, DDX11, NXNL1, TRIM37, CNTN2, USP25, PAX7, TMED1, KDM5C, PAK3, SOD1, LAMC1, SNRPD2, ATM, PKD1, SLC26A11, SENP6, MEGF10, ZMAT5, ZER1, HSPA12B, NCSTN, SCTR, PAF1, SYT7, CCNO, MMP9, COMMD6, SLC22A23, KCND3, ACSM5, BOLA3, ADCY6, PAAF1, ADCY4, CXCL12, SLC10A4, RNF213, LOX, PHKA2, HUWE1, CAMK2B, SYT12, HSP90AA1, IL27, LRP2, JMJD4, BCAN, IL13RA2, SLC4A11, SLC9A2, H1-4, CCDC80, KDM6B, CAPZA3, TUBB3, GPER1, NPFFR1, WNK3, CDC26, LEMD2, GJA9, ZNF572, NEO1, CD2BP2, ACADL, ZNF468, ERCC6, BCL9, CRMP1, IL18, USP53, MBOAT1, B3GALT5, BAIAP2L1, GPR84, TWF1, CHRNA5, FIS1, GPR173, DHTKD1, ADGRF5, MOCS3, MRC1, SLC22A9, COPG1, BICRA, KBTBD8, CNTF, H3-4, ANTXR2, FAM181A, CAMKMT, TNRC6C, GPHB5, MC5R, SALL1, USP24, POLH, SLBP, USP5, USP38, SQSTM1, SDHAF2, QPCTL, HERC2, SASS6, CKMT1A, USP8, RASGEF1B, PIAS4, KDM8, MANSC1, CCNB1, MMAA, PORCN, ZMYM4, BLOC1S3, NKX3-2, ZNF669, WNT9B, DNAH8, SMR3B, USP48, BFSP2, COX5B, CUEDC2, SENP7, ARVCF, CTBP1, PURG, ZNFX1, C19orf53, WNT11, RTRAF, LARS2, PXMP2, ZNF132, PRMT2, ITGA7, FLG, WFIKKN1, CD44, SMYD3, PLXNA1, ZNF248, ETV6, TBX3, SEC24C, KDM5B, MIPOL1, TKFC, PRPF40B, HCN1, EIF1AD, PNMA8B, PRMT3, VPS37D, FLT4, ARID3B, DNASE1L2, OXER1, EPO, PRDM15, NFATC2IP, TRDMT1, NFKBIA, PIM1, LHB, PRPF18, KLK9, TBC1D5, RAD54L, KLRD1, PROKR1, HPGD, NUCB2, TOMM40L, DUSP29, ALKBH5, P3H3, HDAC6, HUNK, OGFR, PLIN3, GKAP1, TNFSF4, SKP1, FBXO32, UCK2, B4GALNT2, GABBR1, KLF11, RAB17, AASS, HSD11B1L, PLLP, FBXO7, CERS3, TEX13B, CDC14A, PPP1R12B, ZFAND3, TRIM73, ZNF8, TPSAB1, MPHOSPH9, ARRB1, GNAI3, PDE7B, CACNG1, SCNN1D, PEX5, SLC39A10, C11orf68, C3AR1, ZNF335, MCC, USP45, CDH5, SLC33A1, PSMA6, NHERF1, FBXO17, LIN37, RNF25, PPP2R2A, BANK1, DGLUCY, USP11, PTPRM, DUSP2, AAK1, NCKIPSD, NEB, CCL23, APC, PRSS23, ANXA3, CUL3, IQUB, ALDH8A1, DXO, AHNAK, ANKRD52, USP54, NPC1L1, KIAA1328, LATS1, NCBP1, ARID4A, SPATA13, TARS1, PRSS8, SUMO1, ANKRD13B, KANK1, NOVA2, PTGER3, ABCA6, TMEM8B, SORT1, BDP1, SLC25A38, ARID1B, RNF146, TP53INP2, UBA5, BLNK, USP34, ATXN7, BDNF, HRG, SEL1L, TMEM158, AGRN, MORN2, ACADSB, RNF139, PSG9, ACAD8, USP42, ZDHHC1, PTK7, SYN2, PRPF19, USP29, IGF1R, SYN1, ENSA, PGK1, BTF3, GSE1, NFE2L3, SIRPB1, CES1, OLIG1, AMN1, TTC7A, PPP2CA, RPS28, FBXO11, ACO2, SENP2, CXCL10, KLHL12, UBE2D3, KLHL11, CRYBB2, PDLIM2, KCNC4, HHATL, SH3GL3, CARM1, NEUROD2, ZNRF3, MYO3B, KCNK13, PCGF3, KDM7A, LACTB2, TIGD2, MED23, BAIAP2, TACSTD2, CTR9, LRRC26, KIF1B, BPNT2, FGF8, SGCE, YBX1, FAM86B1, PYGO1, CHD4, MAP1A, ARID5B, GLP2R, SNRNP70, PPIF, BSCL2, SIAH2, APOL1, INO80, C20orf141, GPR68, USP16, H2BC14, MAP3K8, USP26, SMYD2, AKNA, SLC45A4, SCN4A, SLC27A4, LRRC1, RASIP1, RUFY3, NUP153, PTK6, DIO2, CYP26C1, GSTZ1, GLUD1, CDH16, EDA, NUP54, ACP6, ITGB5, PHF2, CCDC69, CLDN9, UBD, NEK1, MFSD8, NIPSNAP1, MATK, ZNF479, KCNJ15, CDC42EP2, ITGA11, PCDH12, TMEM39A, CSF2, UGT2B10, FZD4, GNRHR, AKT2, ST8SIA1, MRC2, CLDN14, GLIS1, MRGPRE, PFKP, NR1D2, ATP8B2, MYDGF, ABCA7, RHOBTB3, CYLD, SETMAR, TRABD, ZMIZ2, ASB13, SLC37A2, ERBB3, PTPRF, ZNF543, KHDC1, PTGS2, DNTT, M6PR, BLOC1S5, UTF1, EPHA3, MLLT1, TSPAN31, ARF5, ZNF385A, HHEX, KCTD2, AKAP8L, NOL4L, HLA-B, ZZZ3, UBE2B, NINJ1, VCX3A, SRI, QRFP, ZNF142, NPM2, FUT6, HGSNAT, GPR55, PPIP5K2, USHBP1, GPR153, CNOT3, FOXE3, PPEF2, ZYX, MTRR, EFNA3, SPO11, DNAAF9, MKI67, FIGNL1, MCMBP, PDE8A, TXNDC12, MAPKAPK3, TRIM74, SLC8A3, RANBP3, ERICH5, MRPL55, KRT38, UGT3A1, PSMA4, GUK1, SF3A3, HERC4, ELK1, MAML3, PROK2, PYCR1, PSMD2, USP12, KDM4B, DSTYK, CD207, RNF133, SHC1, PGAM1, KRT86, USP1, KEAP1, KCNQ2, P4HA3, CDC40, SARS2, SRPX2, HDC, USP39, AK2, USP21, MAP4, RANBP9, SLC47A1, RPGRIP1, SLC2A9, MTMR14, AMER1, SEMA4A, BRCA2, TPST2, PLCG1, CHPT1, ADGRF4, WNT5B, DPP9, RBKS, GCDH, SRSF11, ZFTRAF1, GK2, PDE2A, AMER2, S100G, FOXP4, MOCS1, FBLN5, SLC6A17, HLA-A, PROSER1, MEIS3, GIMAP1, RPS16, PRKCI, IL23A, SACK1C, ZNF582, KANK2, TM9SF3, DIO3, PAXIP1, CDC73, AQP4, ST3GAL3, TIMP3, GCSAML, CIMIP5, SUMO3, TESPA1, FBLIM1, PNPT1, ZNF213, PLEKHG4, KRTAP11-1, TREM1, FBXO3, KLRC2, USP6, SLC9A6, PRKX, UCHL5, IFT56, FBXL7, SCAND1, KRTAP21-2, SYN3, ECEL1, HCST, CNOT7, BMX, HDGF, TRAK2, HSPA6, CDK11B, RAB10, KRTAP12-3, TRIM3, NIBAN2, RENBP, PRRG3, IFT172, SNURF, PLCB2, SERPINA9, LDLR, TCTN3, PKD2, LTBP3, AATF, MMP13, SLC13A3, LIMS2, PAWR, GABARAPL2, MED21, FCRLB, GOT2, TSFM, CHRNB1, C18orf54, SLC29A4, SF3A1, SLC71A1, AFAP1, METTL16, F2RL1, NFE2L2, USP9X, SNRPD3, USPL1, YBX2, RPS8, PRMT7, ITCH, HNRNPC, PEDS1-UBE2V1, MEX3D, INA, PRPF6, MMP15, PCDHA8, UBXN4, NAV1, PEAK3, KRT4, GTF2F1, USP36, C1QTNF9, HR, ATAD3A, ZBTB48, INSIG2, CXCL3, DHX33, BCAP31, CFTR, RET, CHRM2, PLD5, PHB2, USP2, FCRL6, SMYD5, DPP4, GRIN1, EPPK1, SLC47A2, IRS1, PCBP1, ILRUN, LRRC15, WDR83OS, ZNF319, KCTD9, NLK, CYP4A11, FBXO38, SEMA4C, NAGK, STX1A, GRM5, TAF4, ARID3A, CEP290, NECTIN2, HTATSF1, PDK2, H2AC18, ZBTB32, SAE1, FAM186B, APEX2, ERCC3, MAGOH, PIF1, UBE2I, OR10J1, RANBP10, STK35, ACYP2, C2CD5, BSN, CASP8AP2, ARID2, ACVR2B, CIAO2A, CGGBP1, NPHP3, RARG, UMPS, YTHDF1, NIPSNAP2, MEPCE, KCNH3, RING1, COPRS, CCL11, ADAM12, GPX7
